Source: Rummagene, which extracts columns of genes from supplementary tables. Genes are given as human symbols even where the study used another organism, and not in the table's order.

Genes (1017): CKAP2, CNTN4, CRP, CCL11, PPIE, TFPI, JAM2, MAPK14, IL4R, PPA1, GRAP2, COL8A1, MDH1, ERBB4, PRSS1, CDH2, NXPH1, AKR7A2, STIP1, HGF, SCARF1, TLR2, EDAR, NME2, CRISP3, CD22, SERPINA4, ADGRG5, FGF5, ARPP19, PPP3R1, HSPA8, AKR1A1, MRC2, PLA2G2E, CSNK2A1, L1CAM, PA2G4, PDE2A, AGT, SRC, PSME1, GPT, KREMEN2, CCL25, RET, ING1, BPI, C1R, CHST2, CA4, FAM107A, ELANE, PSME3, IL16, IGFBP5, CX3CL1, IL18BP, CCL24, PRSS2, TNFSF8, ENG, UNC5D, CCL28, SPINT2, IGFBP7, C2, TNFRSF10A, APOB, IMPDH2, CKB, ESR1, PRLR, MIA, ARG1, TNFRSF17, CCL1, IL2RA, SPARC, PSMA6, SIGLEC14, CCL5, F2, AIF1, IL17D, PSPN, HCK, BTK, MICA, DNAJB1, PRTN3, MICB, MMP12, FLRT1, KLK14, KPNA2, CA13, GDI2, ACE2, LCMT1, GP6, MSN, CD163, CTSD, ANP32B, CD4, CXCL5, NACA, HIPK3, FN1, CDH6, CD226, ACVRL1, KLK12, ENTPD5, CADM1, STK17B, TG, CCL13, PDGFA, IL19, GZMA, SNX4, IL1RAPL2, ERP29, CCL17, PLXNC1, PROK1, DCN, SLC25A18, UFC1, GPC5, LCK, DKKL1, EPS15L1, IL13, CAMKK1, FGFR2, TNFRSF8, APP, PLA2G7, KLK7, OCIAD1, HNRNPK, METAP2, NOTCH1, FCN1, ACAN, JAG2, FCAR, HAPLN1, LPO, EIF4EBP2, CCN2, MED1, EPHB2, FRZB, TNFRSF14, CA9, CD200R1, PROS1, KIR2DL4, ECM1, SFRP1, CD80, HAVCR2, C7, SERPING1, CASP2, IL1R1, ETHE1, CTSA, TPO, BMP6, IDS, CHST6, EIF4G2, CXCL10, CD209, TNFSF9, CFC1, GSTP1, TNFSF13B, BMP10, ICAM1, HNRNPA2B1, LRRTM3, FABP3, SCT, IL5RA, MPO, MAP2K4, TNFRSF18, CBX5, PAK3, CCL22, PDE7A, CFB, CTF1, DPT, GSN, MMP17, KRAS, GCKR, CA2, MPL, UBE2I, UFM1, IL12RB2, CXCL1, PIM1, DDC, ABL1, SLAMF7, DSG1, ROR1, NID1, LGALS2, TNFRSF13C, NRP1, MST1R, KLK11, PIK3CG, SCARB2, ICAM5, NRXN3, EPHB6, CSF1R, MAPK12, BCL2A1, CDH1, SERPINA1, PDGFRB, INHBA, ANXA2, PF4, BMP1, LTF, FGF10, IL4, ADAMTS15, DHH, IGF1, KPNB1, SELE, JAML, EEF1B2, TNFRSF12A, A2M, CXCL8, CTSH, CALR, CA6, NSFL1C, NMT1, SEMA6A, NOTCH2, CHST15, MMEL1, TGFBR3, LTA, IL34, STC1, IGFBP2, PTPN6, GPC2, GREM1, MAPK13, IL17F, NR1D1, EFNA4, TPI1, FST, INS, STX1A, PRDX5, FGF8, TIMP2, MMP13, HSD17B1, SKP1, TK1, DDR1, CAMK2B, RPS6KA3, HDGFL2, ANXA6, MMP7, IGFBP6, CD207, CRTAM, APOD, XCL1, DYNLRB1, POR, PAPPA, LILRB2, IL17RA, PAFAH1B2, EFNB3, TXNDC12, BMPR2, CMPK1, LGALS8, CHEK1, PRKCD, FCGR2A, LDHB, EPHA5, TNFSF4, IL15RA, SFN, WFIKKN2, CDC42BPB, SPOCK1, BIRC3, BMPR1A, CD274, HINT1, DYNLL1, CCL18, PEBP1, TOP1, CST1, TPM2, DNAJC19, PKM, HMOX2, CDH3, SIGLEC7, LGALS3BP, DDX19B, F7, RASA1, IL13RA1, TIMP1, POSTN, CFI, ICAM2, MMP3, CAMK2A, MMP10, PPIB, EPHB4, SET, TNFRSF6B, NID2, CHRDL1, TGFB1, ACP1, MAP2K2, MET, IL3, CSF1, IL6, CLIC1, CLU, AIP, IGF2R, H2AZ1, SOD1, KLK4, APCS, PDK1, MAPK3, DUSP3, SBDS, IL36R, CTSV, PES1, PECAM1, TNFSF18, BRF1, NCAM1, HIBADH, GAS1, FGF16, PRKCZ, XRCC6, MAP2K1, PDPK1, EREG, AMN, RETN, IGFBP1, SFTPD, DLL1, FCN2, COL23A1, CD300C, NBL1, HPGD, WNT7A, CLEC1B, CCL27, GNLY, GZMB, IFNA2, TNFSF11, CCL20, CST7, PTHLH, HNRNPAB, AGR2, PRKCA, LEPR, SHC1, SHBG, SST, WIF1, TNFRSF13B, SERPINC1, CAMK2D, ACY1, CNTN1, CCL3L1, IL18RAP, CCL23, IL22, CCL3, NAGK, F10, PLK1, LILRB1, TBP, HP, ARTN, CD40LG, ADGRE2, CCL7, RAC1, PSMA2, PLG, ESD, PDGFB, TNFRSF11A, EGFR, PPIF, SH2D1A, PTK2, UNC5C, CHIT1, MBL2, FCGR2B, NAMPT, AIMP1, NCR2, ANG, FGFR1, IL12RB1, CRK, AGER, AFM, TFF3, BMX, PDE9A, ENTPD3, CDNF, KAT6A, NTF4, ESAM, SGTA, IL37, CASP10, ADAMTS13, UCHL1, CD84, CFH, ARSA, BSG, CTSZ, KLKB1, XPNPEP1, GFAP, CCL15, FCN3, CD5L, IL6R, CCL14, FGF6, RTN4R, STK16, FCGR1A, NTRK1, PGF, MATK, EPHA3, PTN, FYN, CNTN5, IL18R1, IL17A, EPOR, AURKB, SERPIND1, METAP1, SPOCK2, KLK6, PRKCI, SPHK1, TNFSF12, CST3, CHL1, MFRP, TSLP, LYVE1, IL25, EFNA5, TNFRSF1B, TEK, MDK, RPS27A, CCNB1, TNFRSF1A, GPNMB, HS6ST1, COL18A1, NTN4, CLEC11A, CDKN1B, RB1, STAB2, CD36, IL2, FGR, FGF20, CNDP1, CTLA4, ADIPOQ, NPPA, GCG, HDAC8, PAK5, UBE2L3, RARRES2, IL1A, BCL2L1, OLR1, DCTN2, TNFRSF11B, TYRO3, TGFB3, SERPINA6, FGF7, GPI, MBD4, BMPER, GAPDH, VEGFA, MFGE8, CDH5, HJV, REN, SIGLEC1, IFNL2, H1-2, ZAP70, KLK3, IMPDH1, FSTL3, CD55, BCAM, IL33R, CXCL13, PDXP, PDE3A, PTEN, EPHA10, ROBO2, ERAP1, CCL4L1, HMGB1, IL27RA, KYNU, DMP1, MATN3, FLT3LG, PSMD7, NANOG, TPT1, TNFAIP6, VEGFC, PRDX1, PDCD1LG2, ACP5, CD86, CD109, KRT18, F9, LRRTM1, CRLF2, IL3RA, LEP, ADCYAP1, S100A9, CDC37, FGF19, KLRF1, ANGPT2, JAK2, JAM3, ATP5F1B, MAPKAPK5, FGF1, NCR1, FGFR4, MDM2, THBS1, PAK6, PRKCG, EIF5, CD33, IDE, SYNCRIP, CD70, ADAMTS1, ASGR1, IGFBP4, CD200, NTF3, ANXA1, FGF23, FER, VCAM1, PGD, GFRA1, TNFRSF19, GDF5, ULBP1, THBS4, SEMA3A, PTPN1, FGF9, BGN, CST2, CXCL11, F11, FUT3, RPS7, AHSG, RSPO2, HAMP, KLK13, KIRREL3, RBP4, SERPINE1, TNC, YES1, CAT, VTA1, DSC3, IL7R, GHR, RAD51, FGF4, CKM, MATN2, CYP3A4, GNS, RGMA, TNFSF15, RBM39, FGFR3, IL24, C6, CAMK1D, FETUB, COTL1, FABP5, P4HB, HSPA1A, KIT, KIR3DS1, BMP7, TNNI3, CFL1, TMPRSS15, NAPA, TF, MMP16, SELL, PCSK9, RELT, SLITRK5, RAN, TNFSF14, GFRA2, MST1, JAG1, BIRC5, AGRP, TGFBR2, PTGS2, FCGR3B, EDA2R, IL7, ICOSLG, VIP, C3, BST1, TGFBI, PDE11A, EPB41, TPSG1, ARSB, HBEGF, LY9, ICAM3, LGMN, CAPG, CA10, MEPE, SMPDL3A, AZU1, CD48, ITIH4, TNFRSF4, PRKCQ, TNFRSF21, TNFRSF9, LYZ, EPO, CCDC80, IL10, FCER2, DDR2, WFIKKN1, PPIA, MAPT, EHMT2, TIE1, GRN, ESM1, PRKACA, CDH12, NCR3, MSLN, NGF, SIRT2, DKK3, SELP, CLEC7A, CPNE1, PLAUR, PDE5A, PLA2G5, AURKA, PLA2G1B, PARK7, FAM107B, TYK2, BCAN, GZMH, PDE4D, CSF2, LIFR, CCL19, ULBP3, LTA4H, THBS2, CDH15, PTPN11, GSTA3, LCORL, PCNA, SPHK2, IL17RD, LTBR, CST6, ADAMTS5, CCL2, ADAM12, BOC, CDON, CA1, IL20, PLCG1, CCN4, ADAM9, IL22RA1, TGM3, CNDP2, FGF2, GDF9, AREG, GRK2, KIR3DL2, CTSC, TACSTD2, AK1, DBNL, SIGLEC9, C9, ARID3A, LSAMP, ASAH2, CMA1, DKK4, HTRA2, ECE1, LY86, PI3, MAPKAPK3, GDF2, LAYN, C1QBP, BDNF, HGFAC, SPINT1, ANGPT1, TNNI2, UBE2N, MMP14, PRL, PPID, PTK6, MAPK11, EIF5A, PLA2G10, IL1RAP, CCL21, FAP, CA3, IL20RA, MAPK8, PRSS27, MB, IDUA, CTSG, CNTF, ROBO3, CA7, SSRP1, PTPN2, CCL8, OPCML, SLPI, IL5, CSK, ALCAM, KLK8, PRSS3, SEZ6L2, MMP2, CTSS, IL11, RGMB, CFHR5, CFP, CCL16, IL17B, TPSB2, F3, SPON1, MASP1, BCL2, SLAMF6, TIMP3, SERPINA3, ANGPT4, ACVR1B, IL22RA2, PGLYRP1, FCRL3, CYCS, NAAA, PLAT, TNF, RPS6KA5, C5, SPTAN1, CSF3R, COLEC12, B2M, ULBP2, DCTPP1, CADM3, CXCL16, PROC, IL1B, CSF3, PTH, PLA2G2A, ABL2, SPARCL1, PYY, LRIG3, SOD2, MAPK1, MSR1, IGFBP3, SNRPF, CHEK2, EPHA2, PCSK7, GFRA3, EIF4A3, GOT1, ERBB2, DYRK3, NLGN4X, FUT5, DLL4, HAT1, SCGB2A1, MMP1, PPBP, FASLG, DPP7, CNTN2, PRKCB, LMNB1, CXCL12, SCARF2, PSMA1, NPPB, KIF23, CTSB, BIRC7, RPS3, IL17RC, KDR, NRXN1, FGF18, PFDN5, RPSA, CST5, TYMS, TPM1, FLT4, CLEC4M, MIF, CPE, HPX, FGF17, ENPP7, KNG1, CPB2, LIN7B, SIGLEC6, IL2RG, OSM, OLFM4, MRC1, IL17RB, PIGR, LYN, CNTFR, CAST, ANGPTL3, IBSP, SERPINA5, LRP8, SERPINA7, EDA, NCK1, IL23R, CST4, TGFB2, SORCS2, IFNGR1, ERBB3, KLRK1, NUDCD3, POMC, TKT, COMMD7, PGK1, CTSE, GP1BA, PPY, FLT3, PON1, EPHA1, HMGCR, TBK1, CXCL6, MAPKAPK2, ENTPD1, HSPD1, IFNL1, IL11RA, HSD17B10, INSR, IGF1R, FGF12, MMP9, KLK5, TEC, LRPAP1, PRSS22, IL6ST, PDGFC, IFNG, BCAR3, IL10RB, ADAMTS4, SERPINE2, SHH, NRCAM, NTRK2, CRIPTO, FOLH1, CASP3, SEMA3E, MMP8, SERPINF2, DAPK2, DKK1, COLEC11, CFD, AMH, APOE, DIABLO, OMD, GPC3, LGALS4
Column: 12933_2024_2274_MOESM1_ESM.xlsx-ST_1-Unnamed_3; 12933_2024_2274_MOESM1_ESM.xlsx-ST_2-Unnamed_3; 12933_2024_2274_MOESM1_ESM.xlsx-ST_3-Unnamed_3; 12933_2024_2274_MOESM1_ESM.xlsx-ST_4-Unnamed_3

Genes (13): ANGPT2, REN, ALCAM, IGFBP4, ROBO2, SPOCK2, MMP7, CTSH, LGALS4, LEP, PSMA2, PCSK9, TNFSF13B
Column: 12933_2024_2274_MOESM2_ESM.docx-0-Model_1_Age-sex_adjusted_model_KORA_F4_sample_n_78_CHD_vs_908_non-CHD_2

Genes (5): PLA2G7, GFRA1, CFH, NCK1, GHR
Column: 12933_2024_2274_MOESM2_ESM.docx-1-Model_1_Age-sex_adjusted_model_KORA_F4_sample_n_893_2

Paper: PMC11138055
